Paper: PMC11081864
Gene lists read by software from the paper's tables and supplementary files (Rummagene). Names were converted to human gene symbols, whatever the organism studied; row order is not kept.

Column: mmc2.xlsx-Table_S1_RNAseq_Sig_Genes-Gene
Genes (257): A2ML1, ABCB1, ABLIM3, ACSBG1, ACSL5, ACTA1, ACTBL2, ACTC1, ACTG2, ACTN2, ADAMTS4, ADAMTS6, ADAMTSL4, AKR1B10, ALDH3A1, ALDH3B2, ALOX15B, ANKRD35, APOE, AQP5, AREG, ARL4A, ARTN, ATP12A, ATP2A3, BBOX1, BCAM, BCL2A1, BCL2L15, BMPER, BNC2, BNIP5, BNIPL, BRSK1, CACNA1C, CAPNS2, CCDC3, CCDC78, CCL28, CCN4, CCNA1, CCT2, CD36, CDH11, CELF4, CERS3, CES2, CHD5, CHL1, CLCA2, CLCA4, CLDN8, CLIC3, CLIC5, CLIC6, COL17A1, COL1A1, COLEC12, COXFA4L2, CPNE4, CRACD, CRCT1, CREB3L1, CRMP1, CRNN, CSF3, CSMD1, CSPG4, CST3, CSTA, CXCL3, CYBRD1, CYP2C18, CYP4B1, CYP4F3, DAPL1, DEFB4A, DLG4, DNASE1L1, DSG1, DSG3, DSP, DTNA, EFNA3, EIF2S3B, EMILIN2, EPB41L3, EPDR1, EPGN, EPHA1, EPHX2, ESPN, FABP5, FAM20A, FAM25G, FBLN2, FETUB, FGF7, FGFR1, FGFR3, FKBP5, FKBP7, FMNL3, FPGT-TNNI3K, GDPD2, GFPT2, GGT6, GJB2, GJB6, GLIS3, GLTP, GNAL, GPR15LG, GPX2, GPX3, GREM1, GSTA4, GTF2IRD2, HAS2, HMCN2, HS3ST6, HTR7, HTRA1, HYAL1, IDO1, IGF2BP1, IL19, IL22RA1, IL23A, IL33R, IL36RN, ITGA6, KCNB1, KIF5C, KLK1, KLK11, KLK12, KLK13, KRT14, KRT24, KRT6B, LAD1, LAMA3, LDLRAD4, LGALS7, LGALS7B, LGR5, LIMD2, LOXL3, LPAR5, LPXN, LRCH2, LRRC4C, LY6D, LY6G6C, LYPD3, MAL, MAP2K6, MERTK, METRN, MGLL, MMP1, MMP28, MMRN2, MSANTD3-TMEFF1, MTSS1, MUC12, MUC13, MYH11, MYO7A, MYZAP, NBEA, NCF1, NDRG1, NGEF, NKX1-2, NOD2, NRARP, NREP, NSG1, NTRK3, OLFM2, OLFML2B, ONECUT3, OTOF, OTOP3, PAQR5, PASD1, PAX3, PCDHB4, PDGFRB, PGLYRP3, PHEX, PIEZO2, PIR, PKLR, PKP1, POTEE, POTEF, POTEI, PPL, PPP2R2C, PRDM1, PRKAA2, PRSS3, PTCH1, PTK6, PTPN22, PTPRN, PTPRZ1, RAB7B, RAET1E, RAET1G, RASGRF1, RDH12, RHCG, RNF183, RPTN, S100A14, S100A8, SAA2, SERPINB3, SERPINB5, SH2D5, SHOX2, SNAI1, SPIN4, SPINK5, SPINK7, SPP1, SPRR1A, SPRR2F, STC1, SULT2B1, TENT5B, TGFB3, TGM3, THBD, TMEM40, TMEM45B, TMEM54, TMEM63C, TMEM79, TNFRSF9, TNFSF14, TUBB4A, ULBP1, UNC13A, UPK3BL1, UPK3BL2, USH1G, USP13, USP9Y, VASH2, VSTM2L, ZEB2, ZNF750
